Paper: PMC13510103
Source: Rummagene, which extracts columns of genes from supplementary tables. Genes are given as human symbols even where the study used another organism, and not in the table's order.

Column: CBDD-108-e70384-s001.docx-0-Gene
Genes (6): ACAN, COL2A1, GAPDH, IL6, MMP13, MMP9
